Paper: PMC6345920
Source: Rummagene, which extracts columns of genes from supplementary tables. Genes are given as human symbols even where the study used another organism, and not in the table's order.

Column: 41598_2018_Article_36939.nxml--gene
Caption: analysed via the threshold model. Moreover, only markers found to be significant assuming a **5**  Single nucleotide polymorphisms (SNPs) significantly associated with transmitting abilities (TAs) as sire estimated for net body weight (BW) gain, carcass muscularity and carcass fatness. The TAs for carcass muscularity and carcass fatness were generated using a linear (subscript L) and a threshold model (subscript T). The estimated SNP effects are provided with standard errors (se) and p-values. Their base pair (bp) positions on chromosomes (chr) and known genes are indicatedUNC13CAQP9HDCTMOD2TROAPSYNGR1ADCY6LARP4BIN2FAIM2NCKAP1LGTSF1IFNGDIP2BKRT7ASIC1DZANK1NTN1
Genes (18): TROAP, BIN2, FAIM2, ASIC1, DZANK1, GTSF1, UNC13C, IFNG, TMOD2, AQP9, ADCY6, NCKAP1L, HDC, DIP2B, LARP4, SYNGR1, NTN1, KRT7
